Paper: PMC11876963
Gene lists read by software from the paper's tables and supplementary files (Rummagene). Names were converted to human gene symbols, whatever the organism studied; row order is not kept.

Column: cir-24-0484_supplementary_table_1_suppst1.docx-0-Gene_name
Genes (9): GAPDH, TAP2, CD274, WNT7A, B2M, HLA-B, TAP1, HLA-C, HLA-A
